Paper: PMC9687411
Source: Rummagene, which extracts columns of genes from supplementary tables. Genes are given as human symbols even where the study used another organism, and not in the table's order.

Column: biology-11-01580.nxml--Primer
Caption: verification by qRT-PCR. The DEG expression results were obtained using qRT-PCR with designed primers (**Table 2**)  Primer sequences for qRT-PCR verification(Gene Name)SULT2B1ELISAHMGCSNR4A1DUSP2IL12RB2DUSP5ARG2SIK1IL10β-Actin
Genes (9): ARG2, DUSP2, DUSP5, HMGCS1, IL10, IL12RB2, NR4A1, SIK1, SULT2B1
